Paper: PMC3411578
Source: Rummagene, which extracts columns of genes from supplementary tables. Genes are given as human symbols even where the study used another organism, and not in the table's order.

Column: pone.0040409.pdf-2-Name
Genes (29): AICDA, BTLA, CCR7, CD38, CD3D, CD3E, CD4, CD72, CD79B, CIITA, CR2, CTLA4, CXCR5, DOCK2, DOCK8, DPP4, IL16, IL17REL, IL21R, IRF4, ITK, PAX5, POU2AF1, PTPRC, THEMIS, TNFRSF8, TRAT1, UBASH3A, VPREB3
